Paper: PMC8143519
Source: Rummagene, which extracts columns of genes from supplementary tables. Genes are given as human symbols even where the study used another organism, and not in the table's order.

Column: Data_Sheet_6.xlsx-工作表1-Unnamed_2
Caption: genes from a previous single-cell study (Nowoshilow et al., 2018; Supplementary Figure 5A and **Additional File E**)  Signature genes for each epidermal cell types  Click here for additional data file
Genes (73): SDC1, SRSF1, SLBP, HABP4, ANLN, RBMX, CDC20, FUS, NSD2, SUGP2, SSRP1, SMC4, SELENOH, STMN1, SRSF7, DKC1, TOP2A, IVNS1ABP, TNPO3, JPT1, UBE2I, PLK1, HMGN2, ILF3, WEE1, SRSF9, ADAR, DEK, DNPH1, SPEN, UBE2C, ARL2, PA2G4, PCLAF, DCK, KHSRP, DUT, DNMT1, APEX1, HNRNPK, RAN, RAD21, CHAF1B, PCNA, BUB3, CBX3, SRSF2, EIF1, HMGB3, CASP2, ELOF1, TNPO2, PTMA, HNRNPM, HMGB2, RRM1, LMNB1, NUTF2, MCM4, CKS2, SNRPD2, BAZ1B, LARP7, CDCA3, NOP58, H2AJ, UHRF1, CENPF, BRD3, NASP, H2AZ1, H2AC25, HSPA9

Column: Data_Sheet_6.xlsx-工作表1-Unnamed_3
Genes (225): OTOG, MX2, CD82, PPP1CA, CCND2, CD59, VMP1, SYTL5, GSTP1, CUL9, UCP2, NME7, PDIA4, CLHC1, TWF1, ATF4, ANXA7, AFF1, PIN4, MANF, PRDX5, COPG1, GFPT1, HEXB, ATF3, PLS1, CHIT1, WIPF1, WFDC5, MAL2, VAMP8, URGCP, STAP2, SLC35C1, IST1, ITLN1, LMO7, PEBP1, LIMA1, LAMP3, WASL, COX7C, KCNJ11, SIAE, ALDOB, TIMM23, GMDS, MXI1, CERS2, MICU1, SELENOT, PDIA5, NCKAP1L, MYO10, ZNFX1, RAB2A, FGD4, CLINT1, AKAP9, FNDC1, MYOF, IRF1, TREX2, ARCN1, PARD3B, CLCN3, ITPR3, SYTL2, SELENOS, GYS1, ACLY, F11R, CASP6, ACSS2, PTBP1, ADAR, NMI, STK26, IFI6, RAC2, PTPRF, DMBT1, PTPRJ, RAB25, MSLN, PDCD6, RAB3D, SACS, GRHL3, S100P, ALCAM, MUC4, GRHL1, ATOX1, BCAS1, RBMS1, PSCA, CDO1, FCGBP, ZBP1, TLR1, IMPA1, BLNK, PARP3, DGKH, COPA, POLR1C, HIP1R, SH2B3, GNAQ, PMM2, HSPA5, SP7, PIMREG, TPRG1, PPARG, NR3C1, ERP44, GP2, OST4, MMP17, DERL2, WIPF2, EVPL, GNPNAT1, ANXA2, CALR, TTC31, RAC1, RBM47, BATF2, OAS3, HYOU1, PDIA3, MVP, CBX1, RHOC, EHF, SOCS1, TCHH, RAB14, CD63, BRI3, OGFR, UBB, LMAN2, EPPK1, GSX1, PDIA6, DUS1L, ACTN4, DDOST, STOM, MALT1, MALL, UPK3A, MAGT1, ELF3, UPK1A, SLC66A3, ZFPL1, CD2BP2, RRBP1, FAM3B, UGDH, DSEL, MPC1, RAB1A, SPAG1, IRF3, MYO1B, NAMPT, NDST1, COG3, MXD4, ACBD3, SELENOK, TMED9, PRSS8, GBP4, MEF2D, ARL1, AGR3, ATF5, LY6E, GNB1, CHKA, CLIC3, TEP1, SOX7, SCG2, CUX1, DAD1, GNMT, ARF4, KRT8, GOLM1, AGFG1, STYK1, ANGPT4, MPEG1, IFIH1, NOS2, ACAA1, ID2, MEFV, FLOT1, WASF1, FRK, MTDH, VCAM1, PARM1, FAM3C, AGR2, MYO6, MIEN1, RAB18, P4HB, SLC44A4, SERP1, JAK2, GBP1, DNM2, ARF1, CASP1

Column: Data_Sheet_6.xlsx-工作表1-Unnamed_4
Genes (107): CASP1, COX5A, VCAM1, ABI1, AGR2, ITLN1, SCG2, MVP, OPTN, CNPY1, ALDOB, ERI3, FCGBP, MGST3, AP1S3, PSME1, CD86, CALR, CD2BP2, GMDS, FAM3B, IRF1, DDX5, SGK1, GP2, CD59, ARL1, PDIA6, GNAQ, WIPF1, TEP1, CD63, RPN2, UCP2, TNIP1, GNB1, FLNC, TRPM4, CMBL, HSPA5, KRT8, PRDX5, ARF4, NAA30, AFF1, MKNK2, UPK1A, GCAT, TPPP3, SYTL2, IFI30, ATF3, TREX2, PDIA4, OTOG, SELENOS, DPM1, PNO1, ANXA3, ABCF2, NXPE3, STAP2, IFI6, EVPL, BRI3, LIMA1, PDIA3, CCN1, ACAA1, P4HB, MSLN, KCNJ11, CWC27, RAB3D, CHKA, ATP6V1F, UBA1, RSL24D1, MUC4, BAX, SOCS1, CD82, PPIB, PRPS2, C1QL2, RBM47, MANF, ITPR3, MYO1B, GDE1, PLAUR, PTPRF, ANXA2, PIMREG, COX5B, SLC66A3, NFKB2, MXI1, STOM, TSTD3P, DMBT1, ALCAM, RAB7A, PPP1CB, ETHE1, LY6E, PEX1

Column: Data_Sheet_5.xlsx-工作表1-Unnamed_1
Caption: of the cell type-enriched genes defined by a previous publication (Leigh et al., 2018; **Additional File D**)  Signature genes for each connective tissue cell type  Click here for additional data file
Genes (22): KRT18, APOC1, ALCAM, KRT8, CLDN1, SSTR5, APOE, F5, EPPK1, OLFML2A, JAG1, CD9, PDGFRL, CAVIN2, ITIH5, KLF5, TFPI, TGFBI, DHRS3, PINLYP, LMCD1, ANXA2

Column: Data_Sheet_5.xlsx-工作表1-Unnamed_2
Genes (23): COL1A1, COL1A2, MXRA8, LAYN, HDAC7, OLFML3, OLFML2A, HPD, COL24A1, MGP, TWIST2, SYNDIG1, FKBP7, HTRA1, CPA6, LUM, KRT18, SERPINF1, SPARC, MIA, IL10RA, F13A1, KAZALD1

Column: Data_Sheet_5.xlsx-工作表1-Unnamed_3
Genes (7): SFRP2, ACTG2, ADM, FBLN5, IGFBP3, HTRA4, FMO3

Column: Data_Sheet_5.xlsx-工作表1-Unnamed_4
Genes (23): COL4A2, ACBD7, HAPLN3, CXCL12, THBS3, COL4A1, GASK1B, SPRY2, MFAP5, ITIH5, CRIP1, OGN, MXRA5, COL5A1, LAMB1, VWDE, LAMC1, TNXB, S100A10, NID2, F10, RAMP3, FBN1

Column: Data_Sheet_5.xlsx-工作表1-Unnamed_5
Genes (22): EFCC1, HPD, HAS2, OTOR, PLPP3, ALDH1A3, CBR3, CLEC3B, CLU, TWIST2, ALDOB, ADH4, PCBD1, RSPO1, UCP2, CRTAC1, HGD, TAT, PTGDS, MGP, PRDX6, PTX3

Column: Data_Sheet_5.xlsx-工作表1-Unnamed_6
Genes (24): PLEKHO1, COL2A1, CNN3, MXRA5, SDC2, VWDE, IL10RA, DCN, OLFM3, TIMP1, MEOX1, BASP1, COL11A1, THBS1, TNMD, THBS2, BMP5, CILP2, FBLN1, MSN, NES, TGFBI, THBS4, ASPN

Column: Data_Sheet_5.xlsx-工作表1-Unnamed_7
Genes (23): NREP, COL2A1, SFRP2, TIMP1, DKK3, PINLYP, ASPN, SDC2, MAFB, FBN2, THBS4, SEMA3D, RSPO2, COL11A1, CR2, KRT8, CCN2, FBLN1, SULF2, CDKN1C, KRT18, VASN, APCDD1L

Column: Data_Sheet_5.xlsx-工作表1-Unnamed_8
Genes (22): KIFC1, HMGB3, CDCA8, CENPF, CCNB3, H2AZ1, STMN1, RRM1, TOP2A, KPNA2, HMGB2, TUBA3C, CKS2, DLGAP5, ARL6IP1, UBE2C, HMGN2, LRTOMT, CDKN2C, LBR, HMGN1, SMC4
